Gene lists read by software from the paper's tables and supplementary files (Rummagene). Names were converted to human gene symbols, whatever the organism studied; row order is not kept.

Genes (6): LPL, NRG4, TBX15, TIMM44, TNFRSF9, UCP1
Column: ijms-21-00610.nxml--Gene_Symbol
Caption: of cDNA. Sequence for designed primers (Sigma-Aldrich, St. Louis, MO, USA) are listed in **Table 1**  Gene-specific primer sequences used for real-time-quantitative PCRCD137TBX 1TBX15UCP1TIMM44NRG4LPLADIPOARP

Paper: PMC7014209
